Paper: PMC10881847
Source: Rummagene, which extracts columns of genes from supplementary tables. Genes are given as human symbols even where the study used another organism, and not in the table's order.

Column: Table_1.xlsx-TableS7-Unnamed_1; Table_1.xlsx-TableS8-Unnamed_1
Genes (24): IL9, VEGFA, MIF, IL6R, CCL5, KITLG, CXCL10, CXCL9, IL7, IL4, IL13, IL17A, IL2, IL5, CCL7, CCL27, FGF2, IL6, HGF, CCL11, IL18, IL10, CCL2, TNFSF10
